Paper: PMC9520462
Gene lists read by software from the paper's tables and supplementary files (Rummagene). Names were converted to human gene symbols, whatever the organism studied; row order is not kept.

Column: Table_1.xls-differentially_expressed_genes-differentially_expressed_genes_between_160_non-turmor_and_374_HCCsamples
Caption: The original contributions presented in the study are included in the article/**Supplementary Material**  Click here for additional data file
Genes (1836): A1BG, AADAT, AARS2, AARSD1, AASS, ABAT, ABCA5, ABCA6, ABCA8, ABCB4, ABCB6, ABCC3, ABCC9, ABCD1, ABCD4, ABCF1, ABHD12, ABHD16A, ABLIM3, ABT1, ACAA1, ACAA2, ACACB, ACAD11, ACAD8, ACADL, ACADS, ACADVL, ACAT1, ACBD3, ACCS, ACLY, ACOT2, ACOX2, ACSF3, ACSL1, ACSL4, ACSM1, ACSM2A, ACSM2B, ACSM3, ACSM5, ACTB, ACTG1, ACTR2, ACTR3C, ACY1, ADAMTS13, ADAMTSL2, ADCK2, ADCY1, ADGRA3, ADGRG7, ADH1B, ADH4, ADHFE1, ADIPOR1, ADIRF, ADM2, ADPRS, ADRA1A, ADRA2C, ADSS1, AFDN, AFM, AFP, AGAP4, AGAP5, AGAP6, AGAP9, AGT, AGTR1, AGXT, AGXT2, AHI1, AK1, AKAP8L, AKAP9, AKR1B10, AKR1D1, AKR7A3, AKR7L, AKT1, AKT2, ALDH18A1, ALDH1A1, ALDH1A2, ALDH1L1, ALDH2, ALDH3A1, ALDH8A1, ALG9, ALKBH6, ALPL, ALYREF, AMN, AMY2B, ANAPC15, ANGPTL6, ANK3, ANKHD1, ANKHD1-EIF4EBP3, ANKRD37, ANLN, ANP32B, ANP32E, ANXA10, ANXA9, AOPEP, AP1G2, AP1M2, AP1S1, APEX1, APEX2, APLN, APOA4, APOA5, APOBEC3B, APOC2, APOC4, APOE, APOF, AQP3, AQP7, ARF6, ARGLU1, ARHGAP10, ARHGAP9, ARHGEF10L, ARIH1, ARL6IP4, ARMC1, ARMH1, ARPIN-AP3S2, AS3MT, ASF1A, ASF1B, ASL, ASPDH, ASPG, ASPM, ASS1, ATAD2, ATF3, ATF5, ATF6, ATF7IP2, ATG16L2, ATG4B, ATOH8, ATOSA, ATP1A1, ATP1B1, ATP5F1E, ATP5MC3, ATP6AP1, ATP6AP2, ATP6V1C1, ATP6V1F, ATP8B1, ATRN, ATXN2, ATXN3, AURKA, AURKB, AUTS2, AVPR1A, AZGP1, AZI2, B3GNT3, B4GAT1, BACC1, BAIAP2, BAIAP2L2, BAMBI, BBOX1, BBS1, BCAM, BCAP31, BCHE, BCKDHA, BCL3, BCO2, BDH1, BDH2, BEX2, BEX3, BHMT, BIRC5, BLOC1S3, BLVRA, BMAL1, BOLA2B, BOP1, BPHL, BPNT1, BPNT2, BRF1, BRK1, BRMS1, BROX, BSCL2, BYSL, C11orf52, C11orf68, C11orf96, C11orf98, C17orf58, C18orf32, C1GALT1C1, C1QA, C1QC, C1QL1, C1QTNF1, C1QTNF5, C1R, C1RL, C1orf198, C2orf92, C3orf85, C4A, C4B, C6, C6orf47, C6orf62, C6orf89, C7, C8orf33, C9, CA5A, CALR, CAMK1, CAMTA1, CAMTA2, CANX, CAP2, CAPG, CAPN12, CAPN3, CARS2, CASP4, CAVIN1, CBS, CBX1, CBX4, CCDC117, CCDC152, CCDC159, CCDC167, CCDC196, CCDC198, CCDC22, CCDC34, CCDC57, CCDC86, CCL14, CCL2, CCL20, CCL25, CCN1, CCNA2, CCNB1, CCNB2, CCNE1, CCNK, CCNL1, CCNL2, CCPG1, CCT3, CCT4, CCZ1, CCZ1B, CD24, CD248, CD302, CD34, CD68, CD74, CD81, CD93, CDA, CDC20, CDC25C, CDC45, CDC5L, CDC6, CDCA4, CDCA5, CDCA8, CDHR2, CDK1, CDK10, CDK11A, CDK3, CDKN2A, CDKN2B, CDKN2C, CDKN3, CDRT4, CDT1, CEBPG, CEMP1, CENATAC, CENPA, CENPB, CENPF, CENPM, CENPU, CENPW, CEP43, CES4A, CETN2, CFB, CFHR2, CFHR3, CFLAR, CFP, CHAF1A, CHCHD2, CHKB, CHMP4A, CHMP4B, CHRD, CHRDL2, CHRNA4, CIBAR1, CIDEB, CITED2, CKAP4, CKS2, CLASRP, CLEC14A, CLEC1B, CLEC4G, CLEC4M, CLGN, CLIC1, CLK1, CLK3, CLK4, CLPS, CLRN3, CLTRN, CLYBL, CMC1, CMC2, CMC4, CNDP1, CNDP2, CNKSR3, CNOT1, CNOT12, CNPY2, CNPY3, COA6, COL15A1, COL1A1, COL27A1, COL4A1, COL4A2, COL5A2, COL5A3, COLEC10, COLEC11, COMMD3-BMI1, COMT, COPA, COPG2, COQ6, COX20, COX4I2, COX6B1, COX7B2, COX8A, COXFA4L2, CP, CPD, CPE, CPED1, CPLX2, CPQ, CPS1, CPT1B, CREG1, CRHBP, CRIP1, CROCC, CRP, CRYAA, CRYZL2P-SEC16B, CSAD, CSE1L, CSF3R, CSNK1A1, CSRP1, CSTB, CSTF2, CTC1, CTHRC1, CTSD, CUL3, CUL7, CXCL10, CXCL12, CXCL14, CXCL2, CXCL9, CYB5A, CYB5D1, CYC1, CYFIP2, CYP1A2, CYP21A2, CYP26A1, CYP2A6, CYP2A7, CYP2B6, CYP2C19, CYP2C8, CYP2C9, CYP2D7, CYP2E1, CYP39A1, CYP3A4, CYP3A5, CYP4A11, CYP4A22, CYP4F12, CYP4F2, CYP4V2, CYP51A1, CYP7A1, CYP8B1, CYSTM1, DAD1, DAG1, DARS2, DBH, DBN1, DBNDD1, DCAF8, DCDC2, DCK, DCN, DCTPP1, DDOST, DDRGK1, DDT, DDX39B, DDX47, DECR2, DEFA1, DEFA1B, DEFA3, DEGS1, DENND2B, DEPDC7, DEPTOR, DERL2, DES, DEXI, DGAT2, DGCR2, DGCR6, DHCR24, DHODH, DHRS1, DHRS4L2, DIABLO, DKK1, DLGAP5, DMD, DMTF1, DNAJC12, DNAJC17, DNAJC25-GNG10, DNAJC5, DNASE1L3, DNASE2, DNHD1, DNLZ, DOLK, DPH1, DPP4, DPT, DPYS, DSN1, DST, DTL, DTX1, DTYMK, DUSP23, DUSP9, DYRK4, E2F1, ECHDC2, ECM1, ECT2, EDEM2, EEF1A2, EEF1D, EEF1G, EEF2, EFHD1, EFHD2, EFNA4, EGFL8, EGLN2, EHMT1, EIF2AK1, EIF2S2, EIF2S3, EIF3C, EIF3CL, EIF3F, EIF3I, EIF3L, EIF4A1, EIF4E, EIF4EBP2, EIF6, ELF3, ELOVL2, ELP2, EMC6, EMC7, ENAH, ENO3, ENOPH1, ENOSF1, ENPP2, ENTREP3, ENY2, EPHX1, EPHX2, EPN1, EPO, EPS8L3, ERCC5, ERGIC1, ERICH1, ERICH5, ERLEC1, ERP44, ERRFI1, ERVK3-1, ESM1, ESR1, ETFDH, ETV4, EVL, EXOC3L4, EXOSC4, EXOSC5, F11, F9, FAAP20, FABP1, FAH, FAHD2A, FAM111B, FAM133B, FAM13A, FAM149A, FAM156A, FAM163B, FAM177A1, FAM180A, FAM193B, FAM204A, FAM20A, FAM20B, FAM219B, FAM220A, FAM222A, FAM3B, FAM47E-STBD1, FARP1, FARP2, FARS2, FARSB, FBP1, FBXO9, FCGR2B, FCN2, FCN3, FEN1, FERMT2, FGL1, FHIP2B, FHL1, FHL2, FITM1, FKBPL, FLVCR1, FLYWCH2, FMC1-LUC7L2, FNBP4, FNDC4, FOS, FOXM1, FOXRED2, FOXS1, FRMD4A, FTCD, FTL, FUCA1, FUCA2, FUNDC2, FXYD1, FXYD2, FYB2, FYN, FYRD1, G0S2, G6PD, GABARAP, GABARAPL1, GABRD, GADD45B, GADD45GIP1, GAK, GASK1A, GATD3, GBA1, GBA3, GCGR, GCH1, GCHFR, GCKR, GCSH, GDA, GDF15, GDF2, GET3, GET4, GFOD2, GGT1, GGT5, GHR, GIMAP5, GINS1, GINS2, GJA1, GJA5, GLO1, GLRX, GLS2, GLYAT, GLYATL1, GM2A, GMNN, GNAO1, GNAZ, GNPAT, GNS, GOLGA8B, GOLGA8N, GOLM1, GOLPH3L, GPAA1, GPC3, GPD1, GPHN, GPKOW, GPR146, GPRC5C, GPS2, GRAMD1C, GRB14, GREM2, GRHPR, GRN, GSDMB, GSR, GSS, GSTA4, GSTM1, GSTM2, GSTT2B, GSTZ1, GTF2H2C, GTF2H4, GTF2H5, GTF2I, GTF2IRD2, GTF2IRD2B, GTF3C6, GYS2, H1-0, H1-2, H2AC18, H2AC19, H2AC6, H2AC8, H2AX, H2AZ1, H2BC12, H3-3A, H4C11, H4C8, H4C9, HAL, HAMP, HAND2, HAO2, HAPLN4, HAUS7, HBA1, HBA2, HBB, HDAC10, HDAC11, HDAC6, HEBP2, HECTD1, HECTD4, HEMK1, HEPN1, HERC3, HFE, HGF, HGFAC, HGH1, HGS, HIBCH, HIGD2A, HJURP, HKDC1, HLA-A, HLA-B, HLA-C, HLA-DMA, HLA-DPB1, HLA-DQA2, HLA-DRA, HLA-DRB1, HLA-DRB5, HLA-E, HLA-G, HLTF, HMBOX1, HMGA1, HMGB1, HMGB2, HMGCL, HMGN4, HMMR, HNRNPA0, HNRNPH1, HNRNPH2, HOGA1, HOMER2, HOOK2, HP, HPD, HPGD, HPRT1, HPX, HRCT1, HSD11B1, HSD17B13, HSD17B2, HSD17B4, HSD17B7, HSF4, HSP90AB1, HSPA1B, HSPA5, HSPB1, HTATSF1, HYI, IARS2, ICAM3, ID1, IDH3A, IDO2, IER3IP1, IFI30, IFI6, IFITM10, IFITM2, IFRD1, IGBP1, IGF1, IGF2, IGF2BP2, IGFALS, IGFBP3, IGFLR1, IGSF3, IGSF8, IGSF9, IKBKB, IKBKG, IL1RAP, IL1RN, IL33R, IL3RA, IL4R, ILF2, ILK, ILRUN, INHBB, INMT, INS-IGF2, INTS10, INTS11, INTS6, IP6K1, IQGAP3, IRAK1, IRF2BP1, IRF6, IRF9, ISG15, ISX, ISY1-RAB43, ITFG2, ITGA6, ITGAV, ITIH2, ITIH4, ITPKA, ITSN1, JAGN1, JCAD, JDP2, JMJD1C, JTB, KALRN, KANK1, KBTBD11, KCNMA1, KCNN2, KDELR1, KDELR3, KDM8, KHDRBS1, KHK, KIF11, KIF20A, KIF2C, KIF4A, KIF5B, KIFC1, KIFC3, KLB, KLC1, KLHDC2, KLHDC3, KLHL12, KMO, KPNA2, KRT13, KRT23, KRTCAP2, KYNU, LAGE3, LAMA5, LAMC1, LANCL1, LAPTM4A, LAPTM4B, LAPTM5, LARP1, LARP1B, LAT, LBR, LCAT, LCN12, LCN2, LEAP2, LENG8, LGALS3, LGALS3BP, LGALS4, LIFR, LILRB3, LIME1, LIMS2, LIPG, LIX1L, LMAN2, LMBR1L, LMNA, LMNB1, LMO7, LOC102724023, LOC102724594, LOC102724652, LOXL4, LPA, LPCAT3, LPGAT1, LRCH4, LRCOL1, LRP11, LRRC1, LRRC37A2, LRRC42, LSM2, LSM3, LTAP1, LTBP4, LUC7L, LUC7L2, LY6E, LY96, LYVE1, LYZ, MACF1, MACROH2A2, MAF1, MAGEA1, MAGEA3, MAGEA6, MAGEC2, MAGED2, MAMDC4, MAN1C1, MAN2A2, MAN2C1, MANEAL, MAPK8IP3, MAPRE1, MARCKS, MARCKSL1, MARCO, MASP1, MASP2, MATR3, MCM2, MCM3, MCM4, MCM5, MCM6, MCM7, MCRIP2, MDK, MDM2, MDN1, MEA1, MED29, MELK, MEMO1, MET, METRN, METTL17, METTL18, METTL22, MFAP3L, MFAP4, MFSD2A, MGAT2, MGLL, MGST1, MGST3, MIA2, MIB2, MICAL3, MICALL2, MICOS10, MIS18A, MKI67, MKNK1, MLPH, MLXIPL, MMAB, MMP11, MMP14, MMP23B, MMP9, MND1, MOGAT2, MON2, MPDZ, MPPE1, MPPED1, MPRIP, MRAP2, MRNIP, MRPL14, MRPL15, MRPL24, MRPL38, MRPL45, MRPL46, MRPL47, MRPL53, MRPL57, MRPS10, MRPS11, MRPS18C, MRPS21, MRPS24, MRRF, MS4A6A, MSH2, MSI1, MSRA, MST1, MT-ATP8, MT-ND4L, MT1A, MT1E, MT1F, MT1G, MT1H, MT1M, MT1X, MT2A, MTA1, MTCP1, MTERF4, MTFR1L, MTG1, MTHFD1, MTHFD2L, MTHFS, MTMR3, MTO1, MTPN, MTSS2, MTUS1, MUC13, MUC20, MUC3A, MYBL2, MYCBP2, MYH4, MYH9, MYL12B, MYO15B, MYO18A, MYO7A, MYOM2, MZF1, MZT1, N4BP2L1, N4BP2L2, NAAA, NABP1, NABP2, NACA, NACC1, NADK, NADSYN1, NAGA, NAGK, NAIP, NAMPT, NAPA, NAT2, NAXE, NBPF1, NBPF14, NBPF15, NBPF8, NBPF9, NCAPG, NCAPH, NCOR1, NDC80, NDEL1, NDRG2, NDRG3, NDST2, NDUFA1, NDUFA10, NDUFA11, NDUFA13, NDUFA5, NDUFA7, NDUFA8, NDUFA9, NDUFB1, NDUFB11, NDUFB2, NDUFB7, NDUFB8, NDUFS5, NDUFS6, NDUFS7, NDUFV2, NEIL1, NEK2, NELFB, NELFE, NENF, NES, NEU1, NEU4, NFKBIE, NFKBIL1, NFKBIZ, NGFR, NHSL3, NIPAL2, NIT2, NKTR, NMB, NME2, NNMT, NOA1, NOL7, NOMO2, NOMO3, NOP10, NOTCH2NLA, NOTCH3, NPAS2, NPC1L1, NPEPL1, NPHP3, NPIPA1, NPIPA5, NPIPA7, NPIPA9, NPIPB12, NPIPB2, NPIPB3, NPIPB4, NPIPB5, NPM3, NQO1, NQO2, NR1H3, NR1I2, NR1I3, NR2C1, NR2C2AP, NR4A1, NRAS, NRM, NSDHL, NT5C2, NTF3, NUCKS1, NUDT1, NUDT2, NUDT22, NUDT6, NUF2, NUMB, NUP88, NUSAP1, NXF1, NXT1, OAT, OGDHL, OGFOD2, OIP5, OIT3, OLFM2, OLFML2A, OLFML2B, OR2I1, ORM1, ORM2, OST4, OVCA2, OXT, P3H4, PABPC1L, PAFAH1B3, PAGE4, PAH, PAK1IP1, PALM2AKAP2, PAM16, PAN2, PAPSS1, PARP6, PBK, PBLD, PBXIP1, PC, PCBP2, PCCA, PCDHGC3, PCK1, PCM1, PCNA, PCOLCE, PCSK6, PCSK7, PDE2A, PDE4DIP, PDGFA, PDGFB, PDGFRA, PDGFRB, PDIA4, PDLIM2, PDRG1, PDXP, PDZD11, PDZK1IP1, PEA15, PECAM1, PEG10, PEMT, PEX11B, PEX6, PFDN2, PGA3, PGA4, PGAM1, PGP, PHF11, PHGDH, PHKA2, PHKG2, PHLDA2, PHLDB1, PHLDB2, PHYHD1, PHYKPL, PIEZO1, PIGL, PIGM, PIGT, PIGU, PIK3C3, PIK3R2, PILRB, PINK1, PKD1, PKLR, PKN1, PLA2G12B, PLA2G2A, PLA2G4B, PLA2G7, PLAAT3, PLAC8, PLAU, PLCXD2, PLEKHA1, PLG, PLGLB1, PLGLB2, PLIN1, PLIN2, PLIN4, PLIN5, PLK1, PLP2, PLPPR1, PLSCR3, PLSCR4, PLVAP, PLXNB1, PMM2, PMVK, PNISR, PNMA1, PNPLA7, POC1A, PODXL, POLD4, POLE, POLR2F, POLR2J3, POLR2K, POLR3C, POMP, PON1, PON3, PPDPF, PPFIBP2, PPIC, PPIL1, PPM1G, PPP1R11, PPP1R12C, PPP1R1A, PPP2R5A, PPT1, PRC1, PRDX5, PRG4, PRIM1, PRKAG2, PRKCD, PRMT2IP, PRODH2, PRORP, PROZ, PRPF40B, PRPF6, PRR4, PRR5, PRSS1, PRSS2, PRSS53, PRSS8, PRUNE1, PSAP, PSD4, PSMA2, PSMA6, PSMB3, PSMB5, PSMC1, PSMC4, PSMC6, PSMD6, PSMD9, PSPH, PTGR1, PTH1R, PTP4A3, PTPN3, PTRH1, PTS, PTTG1, PWWP2B, PWWP3A, PYGB, PYGO2, PYURF, PZP, QPCTL, QSOX1, RAB10, RAB17, RAB43, RABIF, RABL2B, RACGAP1, RAD21, RALA, RAMP1, RAMP2, RAP1B, RAP2A, RAPH1, RASD1, RASGEF1B, RASSF3, RBBP5, RBM15B, RBM23, RBM25, RBM28, RBM34, RBM39, RBM4, RBM42, RBM5, RBM6, RBP1, RBP7, RBPMS, RCAN1, RCC2, RCL1, RDH16, RDH5, REC8, RECQL4, REG3A, RELB, REPS1, RESF1, RETREG1, RFX5, RGCC, RGPD2, RGPD6, RGS10, RGS3, RGS5, RHNO1, RHOA, RHOU, RING1, RIPOR3, RMI2, RNASE1, RNASE4, RNASE6, RNASEH2A, RNASEK, RND3, RNF113A, RNF123, RNF130, RNF187, RNF20, RNF26, RNF31, RNF5, ROBO1, ROMO1, RPAIN, RPIA, RPL13, RPL17, RPL17-C18orf32, RPL18A, RPL26, RPL27A, RPL28, RPL31, RPL34, RPL36A, RPL36AL, RPL37, RPL37A, RPL39, RPL39L, RPL41, RPL8, RPN1, RPN2, RPS10-NUDT3, RPS12, RPS15A, RPS27L, RPS29, RPS4X, RPSA2, RRAGD, RRM1, RRM2, RRP9, RRS1, RSRP1, RTEL1, RTP4, RTRAF, RUFY3, S100A10, S100A11, S100A12, S100A6, S100A8, S100A9, S100P, SAA1, SAA2, SAA2-SAA4, SAA4, SAC3D1, SACK1D, SACK1H, SAE1, SAMD1, SAMHD1, SARNP, SARS2, SATB1, SCAF1, SCAMP3, SCAMP5, SCARA3, SCCPDH, SCD, SCGN, SCLY, SCP2, SDC2, SDHA, SDHC, SDR39U1, SDS, SEC14L2, SEC16B, SEC24D, SEC31B, SELENON, SELENOP, SELENOW, SEM1, SEMA3F, SEPHS2, SERF1B, SERF2, SERPINA10, SERPINA3, SERPINB1, SERPIND1, SEZ6L2, SF3B1, SF3B3, SF3B4, SF3B5, SFN, SFRP5, SFXN5, SGK1, SGSM2, SH3BGRL3, SH3BP2, SH3YL1, SHFL, SHISA4, SHMT1, SIAH1, SIGIRR, SIK1, SIVA1, SKA1, SKA3, SKAP1, SKP1, SLBP, SLC11A1, SLC13A5, SLC17A5, SLC17A9, SLC22A1, SLC22A7, SLC22A9, SLC25A18, SLC25A27, SLC25A37, SLC25A47, SLC25A5, SLC25A6, SLC27A5, SLC28A1, SLC29A1, SLC29A2, SLC31A2, SLC33A2, SLC35B2, SLC35F6, SLC39A1, SLC39A14, SLC39A5, SLC39A6, SLC39A7, SLC43A3, SLC44A3, SLC46A3, SLC50A1, SLC51A, SLC51B, SLC52A2, SLC61A1, SLC6A13, SLC7A2, SLCO1B3, SLCO2B1, SLIRP, SLX1A, SLX1B, SMC3, SMG6, SMIM12, SMIM19, SMN1, SMN2, SMO, SMS, SNCG, SNN, SNRPB, SNRPC, SNTA1, SNX15, SOCS2, SOD2, SON, SORBS2, SORBS3, SORL1, SORT1, SOWAHA, SOX12, SOX18, SOX4, SOX9, SP100, SP5, SPARC, SPARCL1, SPART, SPATC1L, SPC24, SPC25, SPG7, SPINK1, SPNS1, SPP1, SPRYD4, SPSB3, SPTBN2, SPTSSA, SQLE, SREBF1, SREK1, SRP19, SRPX, SRRM2, SRSF10, SRSF11, SRSF5, SRXN1, SSX1, ST14, ST3GAL6, STAB1, STAB2, STAG3, STARD10, STARD5, STAT1, STC1, STEAP3, STEAP4, STIMATE, STIMATE-MUSTN1, STK39, STMN1, STRADA, STT3B, STXBP2, SUCO, SUGP2, SULT1A1, SULT1A3, SULT1A4, SUV39H1, SYNE1, SYNE2, SYNJ2BP-COX16, SYPL1, SYT7, TAF10, TAF11, TAF1D, TAGLN, TAGLN2, TAPBP, TAT, TBC1D16, TBC1D2B, TBC1D3L, TBCC, TBCD, TCEAL8, TCF19, TCIM, TDO2, TEN1, TESC, TFPT, TGM2, TGM3, THAP8, THBS4, THEM5, THEM6, THOC1, THRSP, THY1, TIGD5, TIMM10, TIMM23, TIMP3, TIPRL, TK1, TKFC, TLCD1, TM2D3, TM4SF1, TM4SF4, TM4SF5, TM6SF2, TM9SF1, TM9SF2, TMEM106C, TMEM115, TMEM134, TMEM138, TMEM14A, TMEM14C, TMEM150B, TMEM25, TMEM38B, TMEM45A, TMEM45B, TMEM82, TMEM97, TMSB10, TMX4, TNFRSF12A, TNFRSF14, TNFRSF21, TNFRSF4, TNFSF14, TNK2, TNS2, TNXB, TOMM20, TOMM22, TOMM34, TOMM5, TOMM6, TOP2A, TOP3B, TOR3A, TP53BP2, TP53I13, TP53I3, TPD52L1, TPP1, TPPP2, TPRG1, TPT1, TPX2, TRA2B, TRAM1, TRAPPC12, TRAPPC5, TREM2, TREX1, TRNP1, TROAP, TRPM8, TRPV1, TSEN15, TSPAN15, TSPAN8, TSPOAP1, TSR2, TSR3, TTC36, TTC4, TTC7B, TTC9, TTLL3, TUBB, TUBB4B, TUBE1, TUBG1, TUT4, TVP23B, TWF2, TXN, TXNDC17, TXNDC5, TXNRD1, TYK2, TYMS, U2AF1, U2AF1L4, UBALD2, UBD, UBE2C, UBE2D3, UBE2M, UBE2R2, UBE2S, UBE2T, UBE2V1, UBL4A, UBL7, UBR4, UCHL3, UFC1, UGP2, UGT1A1, UGT1A3, UGT1A4, UGT2B11, UGT2B4, UNC13D, UPB1, UPF3A, UPK3A, UPK3BL1, UQCC3, UQCR10, UROC1, USP15, USP34, USP5, VAMP5, VAMP7, VAT1, VBP1, VEGFA, VIPR1, VKORC1, VTN, VWF, VXN, WASF2, WBP1, WDR13, WDR19, WDR27, WDR59, WDR72, WDR73, WHR1, XAF1, XBP1, XRCC1, XRN2, XTBD1, YBX3, YWHAB, YWHAG, YWHAH, ZACN, ZBTB22, ZBTB33, ZBTB48, ZC3H13, ZC3H14, ZFYVE21, ZGPAT, ZIC2, ZMAT2, ZMPSTE24, ZNF160, ZNF207, ZNF23, ZNF276, ZNF410, ZNF622, ZNF638, ZNF814, ZNG1A, ZNG1B, ZNG1E, ZNG1F, ZSWIM8, ZWINT

Column: Table_2.xls-immuneDiff-differentially_expressed_immune_related_genes_between_160_non-turmor_and_374_HCCsamples
Caption: Click here for additional data file
Genes (170): ACTG1, ADIPOR1, ADM2, AGT, AGTR1, AKT1, AKT2, ANGPTL6, APLN, AVPR1A, AZGP1, BCL3, BIRC5, BPHL, CALR, CANX, CCL14, CCL2, CCL20, CCL25, CD74, CD81, CLEC4M, COLEC10, CRP, CSF3R, CSRP1, CXCL10, CXCL12, CXCL14, CXCL2, CXCL9, DCK, DEFA1, DEFA3, DES, DKK1, EPO, ESM1, ESR1, FAM3B, FCGR2B, FCN2, FOS, FYN, GCGR, GDF15, GDF2, GHR, GREM2, GRN, HAMP, HFE, HGF, HLA-A, HLA-B, HLA-C, HLA-DMA, HLA-DPB1, HLA-DQA2, HLA-DRA, HLA-DRB1, HLA-DRB5, HLA-E, HLA-G, HMGB1, HSP90AB1, HSPA1B, HSPA5, IFI30, IGF1, IGF2, IKBKB, IKBKG, IL1RAP, IL1RN, IL33R, IL3RA, IL4R, ILK, INHBB, INS-IGF2, IRF9, ISG15, ITGAV, LANCL1, LAT, LCN12, LCN2, LEAP2, LIFR, LILRB3, LMBR1L, LPA, LTBP4, LYZ, MARCO, MASP1, MASP2, MDK, MET, MMP9, NAMPT, NENF, NFKBIE, NFKBIZ, NGFR, NMB, NR1H3, NR1I2, NR1I3, NR2C1, NR4A1, NRAS, NTF3, NUDT6, ORM1, ORM2, OXT, PDGFA, PDGFB, PDGFRA, PDGFRB, PIK3R2, PLA2G2A, PLAU, PLXNB1, PSMC1, PSMC4, PSMC6, PSMD6, PTH1R, RBP1, RBP7, RELB, RFX5, RHOA, ROBO1, S100A10, S100A11, S100A12, S100A6, S100A8, S100A9, S100P, SAA1, SAA2, SDC2, SEMA3F, SERPINA3, SERPIND1, SH3BP2, SLC11A1, SORT1, SPP1, STAB2, STAT1, STC1, TAPBP, TMSB10, TNFRSF12A, TNFRSF14, TNFRSF21, TNFRSF4, TNFSF14, TPT1, TYK2, VEGFA, VIPR1, VTN

Column: Table_3.xlsx-Sheet1-differentially_expressed_hub_genes_between_160_non-turmor_and_374_HCCsamples
Caption: Click here for additional data file
Genes (29): ACTG1, BIRC5, CCL14, CSF3R, DCK, EPO, ESR1, FYN, GHR, GRN, HLA-G, HSP90AB1, IL1RN, ITGAV, LCN12, LEAP2, LPA, MASP1, MASP2, NR1I2, NRAS, RHOA, S100A10, S100A11, S100A8, S100A9, SLC11A1, SPP1, TMSB10
